Paper: PMC11243040
Source: Rummagene, which extracts columns of genes from supplementary tables. Genes are given as human symbols even where the study used another organism, and not in the table's order.

Column: molecules-29-03206.nxml-Table_2-Abbreviation
Genes (30): GAP43, IL6, NQO1, IL10, CCL17, STAT3, AKT1, MMP2, JAK2, CCL22, VEGFA, IL4, MAPK3, HMOX1, KEAP1, MPO, SOD1, NLRP3, PTGS2, SETD2, CCL2, MAPK8, TRPV1, CAT, CASP3, MMP9, STAT6, MMP8, TSLP, SOD2
